Paper: PMC2834864
Source: Rummagene, which extracts columns of genes from supplementary tables. Genes are given as human symbols even where the study used another organism, and not in the table's order.

Column: v1.xml-Table_2-Cytokine
Genes (5): IL17A IL1B IL22 IL27 IL6
